Paper: PMC3522381
Gene lists read by software from the paper's tables and supplementary files (Rummagene). Names were converted to human gene symbols, whatever the organism studied; row order is not kept.

Column: pone.0051271.pdf-2-Gene_symbol_probe
Genes (36): CIMIP1, S100A4, ADO, OCA2, MECOM, IL1R1, CCL20, DYNLRB2, S100A14, ANXA1, SPINK1, HECW1, RTP4, CCL2, DRC12, SMARCA2, CTBS, SLC16A7, MLF1, EMP1, ZBTB20, FANK1, ARAP2, CFAP300, SORBS2, SULT1E1, SCGB1A1, ALAS2, SAA1, CAV1, NPY, MYL4, CAPS, CFAP141, PLAU, TNNI1

Column: pone.0051271.pdf-6-Gene_probe
Genes (8): KRTCAP3, ACKR3, TAC1, MS4A13, PON3, IMPACT, SNRPN, RIT1
